Paper: PMC10333277
Gene lists read by software from the paper's tables and supplementary files (Rummagene). Names were converted to human gene symbols, whatever the organism studied; row order is not kept.

Column: 41467_2023_Article_39253.pdf-4-Protein
Genes (13): ABO, TNXB, DLL1, SIRPA, MST1, ENPEP, NAE1, IL27, EBI3, MAPK3, NTN4, B3GNT8, TNFSF12

Column: 41467_2023_39253_MOESM4_ESM.xlsx-SD3-Unnamed_1; 41467_2023_39253_MOESM4_ESM.xlsx-SD20-Unnamed_4
Caption: We meta-analyzed GWAS on HF from the HERMES consortium and MVP (Supplementary Data **1**)  Supplementary Data 1-21
Genes (16): PRKD3, UBC, SPATS2L, PHIP, BANK1, PRKD1, DMWD, QTMAN, FAF1, HSD17B12, HIP1, HDGFL1, CAMK2D, RFX4, SGIP1, TMEM18

Column: 41467_2023_39253_MOESM4_ESM.xlsx-SD6-Supplementary_Data_6_Colocalization_results_for_heart_failure_Presented_for_results_that_pass_MR_P-value_0_0001
Caption: We meta-analyzed GWAS on HF from the HERMES consortium and MVP (Supplementary Data **1**)  Supplementary Data 1-21
Genes (16): SIRPA, NTN4, NAE1, ENPEP, TNXB, ITIH4, MAPK3, APOC3, APOH, EBI3, IL27, DLL1, MST1, ABO, TNFSF12, B3GNT8

Column: 41467_2023_39253_MOESM4_ESM.xlsx-SD9-Unnamed_2
Caption: We meta-analyzed GWAS on HF from the HERMES consortium and MVP (Supplementary Data **1**)  Supplementary Data 1-21
Genes (10): MAPK3, SIRPA, NAE1, ITIH4, TNFSF12, TNXB, APOH, DLL1, APOC3, ENPEP

Column: 41467_2023_39253_MOESM4_ESM.xlsx-SD10-Unnamed_1
Caption: We meta-analyzed GWAS on HF from the HERMES consortium and MVP (Supplementary Data **1**)  Supplementary Data 1-21
Genes (9): DLL1, APOH, ITIH4, TNXB, TNFSF12, APOC3, MAPK3, NAE1, SIRPA

Column: 41467_2023_39253_MOESM4_ESM.xlsx-SD10-Unnamed_8
Caption: We meta-analyzed GWAS on HF from the HERMES consortium and MVP (Supplementary Data **1**)  Supplementary Data 1-21
Genes (238): ATP1B2, PLSCR3, IL7, SEPHS2, MYRF, FAM20A, HSD3B7, TPMT, CLK2, B3GNT6, KCNMB3, PLOD3, HK1, MTFR1, ARHGAP36, MVP, CYB5D2, GDPD3, TBC1D10B, TBX6, BCHE, ST6GALNAC2, CYP3A4, DEFB1, COX6C, C4B, CDH7, EFS, KCNN1, MUSTN1, NLGN2, UTS2, CD9, SFRP2, SEMA6C, NXPH2, SAT2, PECAM1, PSG5, GATD3, PPM1M, ATP13A1, NAA38, STAB1, ITGAX, SHISA2, CNTROB, LOC102724197, TMEM52, B3GALT2, ASGR1, NRG1, VPS28, SPCS1, POTEG, BCKDK, TAF10, SIGIRR, FAM120B, WNT5A, YPEL3, TNFSF13, CRH, PCSK7, C5, MMP3, HLA-DQA2, HLA-G, KRT19, NAT1, C20orf173, BACH1, SENP3, KIR2DS4, PPIG, SPDEF, SIRT2, BLK, SULT1A3, LTBR, CLN5, STIMATE, LGR4, FAM241B, CORO1A, ITIH1, HERC5, DHX8, CRYZL1, SPINK4, CHRNB1, PRDM4, GPD1L, SEMA3G, APOE, HMOX1, CRIPT, DEFB132, DCUN1D5, NDUFB4, VSTM4, UPK3BL1, ACADL, HSCB, MMP2, PLA2G7, FTMT, LCP1, PRKCA, NUDT9, CD8B, UBE2D1, CRIP1, C1RL, ITIH3, SOX15, DNAJB9, RBL2, CFP, PPP1R3B, C3orf18, INO80E, C11orf87, SPATA9, TXNDC15, CDK5, MCEMP1, EFHD1, PCDHB10, TIMP2, TP53I11, PEF1, PSD2, NT5E, GLT8D1, SIDT2, UGT1A6, CAMP, INHBC, CFB, RFT1, RIC3, KIR2DL1, AURKB, CSNK2A2, BPIFA2, C14orf93, CP, IGFL3, IFNLR1, SLC5A8, COA3, FAM177A1, ELL, GNRH1, CCNB2, ANGPTL1, ANGPTL3, METTL1, JAKMIP3, ASGR2, SCG5, PITPNB, KLK6, PLXDC1, RAB17, SFMBT1, SCARA3, BTG2, LRP11, PRND, GLYCTK, DSG1, ZNF276, LRIG3, ACAP1, TOM1L1, SHBG, NAALADL1, DCTPP1, TMCC3, KAZALD1, ERBB3, ITM2B, APOA5, SIRPB1, HNRNPH1, VWA1, GAL3ST1, C4A, IL18R1, ZWILCH, H6PD, BTD, ERO1B, PPP4C, SPATA31D4, NAP1L2, ITGAL, NPTX2, C3, MICA, LRRK2, MRPL58, UBD, KCTD13, DKK4, PKDCC, GALE, MPDU1, ZPR1, GRB7, CDH15, TMEM185A, LSM4, NT5DC2, ARFGAP1, SMOC1, APOB, MAGEA10, TK2, CD68, ATF6B, CBARP, VSIG2, CD81, COX4I2, GCH1, NXPH3, ACVR2A, NPIPB3, RAD51, EMC4, TAGLN, TP53, ARL15, ENTPD5, MFGE8

Column: 41467_2023_39253_MOESM4_ESM.xlsx-SD15-Unnamed_1
Caption: We meta-analyzed GWAS on HF from the HERMES consortium and MVP (Supplementary Data **1**)  Supplementary Data 1-21
Genes (8): ITIH4, TNXB, MAPK3, TNFSF12, SIRPA, APOH, APOC3, DLL1

Column: 41467_2023_39253_MOESM4_ESM.xlsx-SD17-Supplementary_Data_17_Drug_or_chemical_compound_and_mechanism_of_action_extracted_from_ChEMBL_for_identified_druggable_genes
Caption: We meta-analyzed GWAS on HF from the HERMES consortium and MVP (Supplementary Data **1**)  Supplementary Data 1-21
Genes (9): NAE1, PRKD1, TNFSF12, MAPK3, APOC3, ALDH2, PRKD3, PLG, CAMK2D

Column: 41467_2023_39253_MOESM4_ESM.xlsx-SD19-Unnamed_27
Caption: We meta-analyzed GWAS on HF from the HERMES consortium and MVP (Supplementary Data **1**)  Supplementary Data 1-21
Genes (6): LPA, CDKN1A, FTO, PITX2, BAG3, ABO

Column: 41467_2023_39253_MOESM4_ESM.xlsx-SD19-Unnamed_28
Caption: We meta-analyzed GWAS on HF from the HERMES consortium and MVP (Supplementary Data **1**)  Supplementary Data 1-21
Genes (6): BAG3, PLG, SURF1, PITX2, RPGRIP1L, CDKN1A

Column: 41467_2023_39253_MOESM4_ESM.xlsx-SD20-Unnamed_3
Caption: We meta-analyzed GWAS on HF from the HERMES consortium and MVP (Supplementary Data **1**)  Supplementary Data 1-21
Genes (18): RIC8B, ZEB2, FAF1, CAMK2D, SCARB1, POM121C, PHIP, PRKD1, HEATR5B, SLC39A8, SGIP1, FANCL, HDGFL1, GNPDA2, TMEM18, SPATS2L, SYMPK, HSD17B12
